Paper: PMC7435695
Source: Rummagene, which extracts columns of genes from supplementary tables. Genes are given as human symbols even where the study used another organism, and not in the table's order.

Column: mmc2.xlsx-Sheet1-Gene_names
Caption: See also Figure S4 and **Data S1**  Data S1. Results Table of Mass Spectrometry for Identification of GBP1-Interacting Proteins, Related to Figure 3
Genes (1230): A2M, A2ML1, AARS1, AARS2, ABCD3, ABCE1, ABHD10, ABHD12, ABHD16A, ACAA1, ACAA2, ACAD9, ACADVL, ACAT1, ACBD3, ACO2, ACOT9, ACOX1, ACP7, ACSL1, ACSL3, ACSL5, ACTBL2, ACTG1, ACTN1, ACTN4, ACTR1A, ACTR2, ACTR3, ADAM10, ADAR, ADH5, AFF3, AFG3L2, AGPAT5, AGPS, AGTRAP, AHCY, AHNAK, AIFM1, AIP, AK2, AKAP8L, ALDH18A1, ALDH1L2, ALDH2, ALDH5A1, ALDH6A1, ALDH9A1, ALDOC, ALOX12B, ALYREF, ANP32E, ANPEP, ANXA1, ANXA11, ANXA6, ANXA7, ANXA9, AP1S2, APBB1IP, APEX1, APLP2, APMAP, APOBEC3C, APOD, APOE, APOL2, APOOL, APRT, ARF4, ARF6, ARG1, ARHGAP1, ARHGAP45, ARHGDIB, ARL6IP5, ARL8B, ARMCX3, ARPC1B, ARPC2, ARPC3, ARPC5, ASAH1, ASPH, ASPRV1, ATAD3A, ATL3, ATP13A1, ATP1B3, ATP2A2, ATP5F1C, ATP5F1D, ATP5ME, ATP5MF, ATP5MG, ATP5MK, ATP5PD, ATP5PF, ATP5PO, ATP6V0D1, ATP6V1A, ATP6V1B2, ATP6V1E1, ATP6V1G1, ATP6V1H, AZGP1, B2M, BASP1, BCAP29, BCAP31, BCKDHA, BCKDK, BCLAF1, BID, BLMH, BPIFA1, BPIFB1, BRI3BP, BUB3, BUD31, C1QBP, C8orf82, CACYBP, CALML3, CALML5, CALU, CAMK2D, CAND1, CANX, CAP1, CAPN1, CAPNS1, CAPRIN1, CAPZA1, CAPZB, CARS2, CASP14, CASP4, CAT, CBX3, CCAR2, CCDC47, CCT3, CCT4, CCT6A, CCT7, CCT8, CD276, CD44, CD63, CD68, CD70, CD81, CDC37, CDC50A, CDC5L, CDIPT, CDK5RAP3, CDKN2AIP, CDSN, CEMIP, CES1, CHCHD3, CHCHD7, CHD4, CHI3L1, CHID1, CHMP4B, CHMP6, CHTOP, CISD2, CKAP4, CKMT1A, CLCC1, CLIC1, CLIC3, CLIC4, CLPB, CLPP, CLPTM1, CLPTM1L, CLTA, CLTC, CNDP2, CNIH4, CNP, CNPY2, COA6, COL14A1, COLGALT1, COMT, COPA, COPB1, COPB2, COPE, COPZ1, CORO1A, CORO1C, COX4I1, COX5A, COX5B, COX6B1, COX6C, COX7A2L, COXFA4, CPA4, CPNE2, CPNE3, CPSF6, CPSF7, CPT1A, CPT2, CRABP2, CRAT, CRCT1, CRELD1, CRELD2, CRTAP, CS, CSNK2A2, CST6, CSTA, CSTB, CTBP1, CTPS1, CTSB, CTSC, CTSS, CTSZ, CWF19L2, CXCL10, CXCL9, CYB5R3, CYBA, CYC1, CYCS, CYFIP1, CYP4F22, DAD1, DAP3, DARS1, DARS2, DBN1, DBNL, DBT, DCAF1, DCD, DCPS, DCXR, DDB1, DDN, DDOST, DDRGK1, DDX1, DDX17, DDX21, DDX23, DDX46, DEGS1, DEK, DENR, DGAT1, DHRS7, DHRS7B, DHX15, DHX30, DHX9, DIAPH1, DLAT, DLD, DMBT1, DNAJA2, DNAJA3, DNAJB11, DNAJC10, DNAJC13, DNAJC19, DNAJC3, DNAJC8, DNM2, DOCK8, DPM1, DPP7, DPYSL2, DSC1, DSC3, DSG1, DYNC1H1, DYNC2H1, EBP, ECH1, ECHS1, ECM1, EEF1B2, EEF1D, EEF1G, EEF2, EHD4, EIF3D, EIF3E, EIF3F, EIF3I, EIF3L, EIF4E, EIF4G2, EIF6, ELAVL1, ELOVL1, EMC1, EMC2, EMC3, EMILIN2, ENO1, EPB41L2, EPPK1, EPRS1, EPS8L1, ERGIC1, ERH, ERLIN2, ERO1A, ERP44, ESD, ESYT2, ETF1, ETFA, ETFB, ETHE1, EVI2B, EVL, EVPL, EWSR1, FABP5, FAF2, FAHD1, FAM120A, FAM3C, FASN, FAT1, FAU, FBL, FCER1G, FDPS, FEN1, FERMT2, FERMT3, FH, FIS1, FKBP2, FKBP8, FLNA, FLOT1, FNDC3A, FNDC3B, FSCN1, FTH1, FTSJ3, FUBP1, FUS, G3BP2, G6PD, GAA, GADD45GIP1, GALNT2, GATD3, GBP1, GBP3, GCDH, GDF15, GDI1, GDI2, GFER, GFPT1, GFUS, GGH, GJB2, GLG1, GLRX5, GLS, GLTP, GM2A, GMFG, GNA13, GNAI3, GNB1, GOLGA2, GOLGA5, GOLGB1, GOLIM4, GOLPH3, GORASP2, GOSR1, GOT2, GPC4, GPD2, GPX1, GRHPR, GRN, GRPEL1, GRSF1, GSDMA, GSTP1, GUSB, H1-0, H1-10, H1-3, H1-5, HACD3, HADH, HADHA, HADHB, HAL, HARS2, HDAC1, HDGF, HDLBP, HEBP1, HEXB, HIBADH, HIBCH, HIGD1A, HINT2, HK1, HLA-A, HLA-B, HLA-C, HM13, HMGA1, HMGB2, HMGCL, HMOX1, HMOX2, HNRNPA0, HNRNPA3, HNRNPAB, HNRNPDL, HNRNPH1, HNRNPH2, HNRNPL, HP1BP3, HS2ST1, HSD17B10, HSD17B11, HSD17B12, HSD17B4, HSDL2, HSP90AB1, HSPD1, HSPH1, HTATIP2, HYOU1, IARS2, ICAM1, IDE, IDH2, IDH3A, IDH3B, IER3IP1, IFI16, IFI30, IGF2BP2, IGF2R, IL36G, IL4I1, ILF2, ILF3, IMMT, IMPA1, IMPDH2, INPP5D, IRAG2, ISG15, ITGA5, ITGB1, ITGB2, ITGB7, ITPR1, ITPR2, IVD, IVL, JAGN1, JUP, KARS1, KATNAL2, KGD4, KHDRBS1, KHSRP, KLK10, KPLCE, KPNB1, KPRP, KRT1, KRTCAP2, KTN1, KYNU, LACRT, LACTB, LAMP1, LAMTOR1, LARS1, LASP1, LAT2, LBR, LCE3D, LCE6A, LCN1, LDHB, LEMD2, LETM1, LGALS1, LGALS3BP, LGALS7, LGALS9, LGALSL, LIMS1, LMAN1, LMAN2, LMF2, LMNA, LMNB1, LMO7, LONP1, LPCAT2, LPL, LRP10, LRPAP1, LRPPRC, LRRC59, LRRC8C, LRRFIP1, LSM2, LSM4, LTA4H, LTF, LYAR, LYN, LYZ, M6PR, MACROH2A1, MAGOH, MAGT1, MALSU1, MANF, MAP1S, MAPK1IP1L, MAPRE1, MAT2A, MBNL1, MBOAT7, MCAT, MCCC2, MCM6, MDH2, ME2, MFAP1, MGAT1, MGST3, MIA3, MLEC, MMGT1, MMP14, MND1, MRM3, MRPL1, MRPL11, MRPL13, MRPL14, MRPL15, MRPL16, MRPL17, MRPL18, MRPL19, MRPL2, MRPL20, MRPL21, MRPL22, MRPL23, MRPL24, MRPL27, MRPL28, MRPL3, MRPL30, MRPL32, MRPL33, MRPL37, MRPL38, MRPL39, MRPL4, MRPL40, MRPL41, MRPL43, MRPL44, MRPL46, MRPL47, MRPL48, MRPL49, MRPL53, MRPL55, MRPL58, MRPL9, MRPS11, MRPS14, MRPS15, MRPS16, MRPS18A, MRPS18B, MRPS2, MRPS21, MRPS22, MRPS23, MRPS24, MRPS25, MRPS26, MRPS27, MRPS28, MRPS30, MRPS31, MRPS33, MRPS34, MRPS35, MRPS5, MRPS6, MRPS7, MRPS9, MRRF, MSR1, MTA2, MTCH2, MTDH, MTHFD1, MTHFD1L, MTHFD2, MTIF2, MTPAP, MTREX, MTSS1, MVP, MX2, MYDGF, MYH14, MYH9, MYL6, MYO1C, MYO1E, MYO6, MYOF, NAGA, NAP1L1, NAP1L4, NAPA, NAPRT, NARS1, NASP, NAT10, NAT14, NBAS, NCAM1, NCBP1, NCCRP1, NCLN, NDUFA12, NDUFA13, NDUFA5, NDUFA6, NDUFB10, NDUFB4, NDUFB9, NDUFS1, NDUFS2, NDUFS5, NDUFS8, NDUFV1, NDUFV2, NES, NEU2, NFS1, NIPSNAP1, NIPSNAP2, NIPSNAP3A, NNT, NOMO1, NONO, NOP16, NOP56, NOP58, NPC2, NPM1, NSF, NSUN2, NUCB1, NUCLEOLIN, NUDT5, NUP155, NUP210, OAT, OCIAD1, OGDH, OPA1, OTULINL, P2RX4, P4HA1, P4HB, PA2G4, PABPC4, PABPN1, PAFAH1B1, PARP1, PBXIP1, PC, PCBP1, PCCA, PCCB, PCDH15, PCK2, PCMT1, PCYOX1, PDCD6, PDHB, PDHX, PDIA3, PDIA5, PDIA6, PDLIM2, PDPR, PDS5A, PEA15, PECAM1, PERP, PEX11B, PEX14, PFN1, PGAM1, PGAM5, PGD, PGLS, PGRMC2, PHB2, PHF5A, PI3, PICALM, PIGR, PIP, PIP4K2A, PITPNB, PITRM1, PKP1, PKP3, PLA2G4B, PLA2G4C, PLA2G4D, PLA2G4E, PLAUR, PLD3, PLEK, PLEKHO2, PLIN3, PLOD1, PLP2, PLRG1, PLS3, PMPCA, PNN, PNPLA6, PNPT1, POF1B, POLDIP2, POLR2A, POLR2H, POLRMT, PPA2, PPIF, PPL, PPM1G, PPOX, PPP2R1A, PPP6C, PPT1, PRDX1, PRDX3, PREB, PREP, PRKAR2A, PRKCD, PRKCSH, PRKDC, PRMT5, PRPF19, PRPF3, PRPF31, PRPF4, PRPF40A, PRPF6, PRPF8, PRRC1, PSMA2, PSMA3, PSMA4, PSMA5, PSMA6, PSMB1, PSMB10, PSMB2, PSMB3, PSMB4, PSMB5, PSMB6, PSMB9, PSMC1, PSMC2, PSMC3, PSMC4, PSMC5, PSMD1, PSMD11, PSMD12, PSMD13, PSMD14, PSMD3, PSMD4, PSMD6, PSMD7, PSME1, PSME2, PSPC1, PTBP1, PTCD3, PTDSS1, PTGES3, PTGS1, PTPN1, PTPN6, PTPRE, PTRH2, PTTG1IP, PUF60, PURA, PURB, PUS1, PYCR2, PYGB, QKI, QSOX1, RAB10, RAB14, RAB18, RAB1A, RAB1B, RAB21, RAB27A, RAB35, RAB39A, RAB5A, RAB5B, RAB5C, RAB7A, RAB8B, RABL3, RAC2, RACK1, RALA, RALB, RALY, RAN, RAP1A, RAP1B, RARS1, RAVER1, RBBP4, RBM14, RBM15, RBM22, RBM25, RBM3, RBM4, RCC2, RDH11, RER1, RFTN1, RIDA, RNASE7, RNASET2, RNH1, RNMT, RNPEP, RNPS1, RPA1, RPL10, RPL10A, RPL11, RPL13, RPL14, RPL15, RPL18, RPL18A, RPL19, RPL21, RPL22, RPL23, RPL23A, RPL27, RPL28, RPL29, RPL30, RPL31, RPL32, RPL34, RPL35, RPL35A, RPL36, RPL37A, RPL4, RPL5, RPL6, RPL7, RPL8, RPL9, RPLP1, RPLP2, RPN1, RPN2, RPRD1B, RPS11, RPS12, RPS13, RPS14, RPS15, RPS16, RPS17, RPS18, RPS19, RPS20, RPS21, RPS23, RPS24, RPS25, RPS28, RPS3, RPS3A, RPS4X, RPS5, RPS6, RPS7, RPS8, RPS9, RRBP1, RRS1, RSL1D1, RTCB, RTL4, RTN1, RTN3, RTRAF, RUVBL1, RUVBL2, S100A10, S100A14, S100A16, S100A2, S100A4, S100A7, S100A8, S100A9, SACK1H, SACM1L, SAE1, SAFB, SAFB2, SAMHD1, SARS2, SART1, SART3, SBSN, SCAMP2, SCAMP3, SCARB2, SCCPDH, SCFD1, SCO2, SCP2, SDC2, SDCBP, SDF2, SDHA, SDHB, SDR9C7, SEC22B, SEC23B, SEC61B, SEC62, SEC63, SEL1L, SERINC1, SERPINB12, SERPINB13, SERPINB2, SERPINB3, SERPINB5, SERPINB8, SERPINH1, SF1, SF3A1, SF3A3, SF3B1, SF3B3, SF3B4, SF3B5, SF3B6, SFN, SFPQ, SFXN1, SFXN3, SFXN4, SGPL1, SH3GL1, SLC16A3, SLC1A5, SLC25A1, SLC25A10, SLC25A11, SLC25A20, SLC25A24, SLC25A3, SLC25A5, SLC27A3, SLC27A4, SLC2A1, SLC30A7, SLC33A1, SLC35E1, SLC38A2, SLC39A11, SLC39A7, SLC3A2, SLC4A7, SLC7A5, SLIRP, SLMAP, SLPI, SMARCA5, SMC3, SMU1, SND1, SNRNP200, SNRPA, SNRPA1, SNRPB2, SNRPC, SNRPD1, SNRPD2, SNRPD3, SNRPE, SNRPF, SNTB1, SNU13, SNW1, SNX2, SNX9, SOD2, SP1, SPCS2, SPCS3, SPNS1, SPRR1A, SPRR1B, SPRR2A, SPRR2B, SPRR2D, SPRR2E, SPRR2F, SPRR2G, SPTLC1, SPTLC2, SRP14, SRP68, SRPRA, SRPRB, SRRM1, SRRT, SRSF1, SRSF7, SRSF9, SSB, SSBP1, SSR1, SSR3, SSR4, STAT1, STIM1, STK10, STOM, STOML2, STRAP, STT3B, STX12, STX7, STXBP2, STXBP3, SUCLG1, SULT2B1, SUPT16H, SUPV3L1, SYNCRIP, TAF15, TAGLN2, TALDO1, TAP1, TAPBP, TARS1, TARS2, TBL2, TBXAS1, TCIRG1, TCP1, TECR, TEX11, TEX264, TF, TFAM, TFB1M, TFRC, TGFB1, TGM1, TGM3, TGOLN2, THOC1, THRAP3, THUMPD1, THYN1, TIMM50, TIMP1, TLN1, TM6SF1, TM9SF2, TM9SF4, TMCO1, TMED10, TMED4, TMED9, TMEM109, TMEM41B, TMPO, TMT1A, TMT1B, TMX1, TMX2, TMX3, TNPO1, TOMM20, TOMM70, TOP1, TOR1AIP1, TOR4A, TPP1, TPT1, TRAM1, TRAP1, TREX2, TRIM25, TRIM28, TRIM29, TRMT10C, TRPV2, TSLIG3B, TST, TTLL12, TTN, TUBA1B, TUBA1C, TUBA4A, TUBB6, TUFM, TWF2, TXN, TXNDC12, TXNDC17, TYROBP, U2AF1, U2AF2, U2SURP, UBR5, UBXN4, UBXN7, UCHL3, UFC1, UFL1, UGGT1, UNC45A, UPP1, UQCC2, UQCRB, UQCRC1, UQCRC2, UQCRH, USP14, USP39, UTRN, UXS1, VAMP8, VAPA, VARS1, VASP, VAT1, VDAC1, VDAC2, VDAC3, VKORC1, VTI1B, WARS1, WDR5, XPO1, XRCC5, XRCC6, XRN2, YARS1, YBX1, YIF1A, YIPF5, YOD1, YTHDC1, YWHAG, YWHAH, YWHAQ, YWHAZ, ZC3HAV1, ZCCHC8, ZFPL1, ZMPSTE24, ZNF326, ZYX
